Paper: PMC12220624
Gene lists read by software from the paper's tables and supplementary files (Rummagene). Names were converted to human gene symbols, whatever the organism studied; row order is not kept.

Column: 12935_2025_3866_MOESM1_ESM.xlsx-Sheet1-Unnamed_2
Genes (260): AAR2, ABCD3, ABCE1, ABCF2, ACAT1, ACSL3, ADAR, AFG2B, AFG3L2, AHNAK, AIFM1, AKAP8L, ALDH3B1, ALDOA, ARAF, ARF4, ARGLU1, ASS1, ATAD3A, ATP1A1, ATP2A2, ATP5F1C, ATP6V1A, AZGP1, BAG3, BRAT1, CAD, CALU, CAND1, CCAR2, CCT3, CCT4, CCT5, CCT8, CDK1, CIAO1, CKAP4, CLPX, CLU, COPB1, COPG1, CPS1, CPT1A, CSE1L, CTPS1, DCXR, DDOST, DDX39B, DDX3X, DDX41, DECR2, DHX9, DNAJA2, DSP, DYNC1H1, EGFR, EIF2B5, EIF4G1, EMD, EPRS1, ERGIC1, ESYT2, FAM120A, FASN, FAU, GADD45GIP1, GANAB, GCN1, GFPT1, GNL3, H1-2, HKDC1, HLA-B, HLTF, HNRNPF, HNRNPH2, HNRNPK, HNRNPM, HSDL2, HSP90B1, HSPA1B, HSPA5, HSPA9, HSPB1, HSPD1, HSPH1, IARS1, IMMT, IMPDH2, IPO4, IPO5, IPO7, IPO9, IQGAP1, KPNB1, LDHB, LMNA, LONP1, LPCAT1, LRPPRC, MAGED2, MAP7, MATR3, MCM3, MCM7, MCU, MGST3, MMS19, MSH2, MSH6, MTCH2, NDUFS1, NDUFS2, NOP56, NPEPPS, NSA2, NSUN2, NUP205, NUP85, NUP93, P3H1, PC, PCBP1, PCNA, PDE3A, PDIA6, PFKL, PFKM, PFKP, PGK1, PHB1, PHGDH, PIGT, PKP2, PKP3, PNPLA6, POLD2, POLR2B, PON2, PPP2CA, PPP2R1A, PPP2R2A, PPP6C, PRDX1, PRKDC, PRPS1, PSMC2, PSMC3, PSMC4, PSMC5, PSMC6, PSMD2, PSMD4, PSMD5, PTBP1, PTPRF, PYCR1, QPCTL, RAB10, RAB14, RAB1B, RAB5C, RAB6A, RAB7A, RACK1, RANBP2, RARS1, RBM14, RBM39, RHEB, RHOT2, RICTOR, RNH1, RPL10, RPL11, RPL13, RPL17, RPL18, RPL18A, RPL23, RPL24, RPL28, RPL32, RPL35, RPL7, RPL7A, RPN1, RPS11, RPS14, RPS16, RPS18, RPS2, RPS20, RPS23, RPS27, RPS3, RPS3A, RPS4X, RPS5, RPS6, RPS9, RUVBL1, RUVBL2, SCAMP3, SDHA, SEC16A, SEC61A1, SERBP1, SFXN1, SFXN3, SLC25A1, SLC25A11, SLC25A12, SLC25A13, SLC25A3, SLC25A5, SLC25A6, SLC3A2, SLC7A5, SNX9, SON, STAT3, TARDBP, TBC1D15, TCP1, TECR, TFRC, TIMM50, TKT, TMEM33, TNPO1, TNPO3, TOP1, TRAP1, TRIM29, TRIP13, TTC27, TUBA1C, TUBA4A, TUBB, TUBB2A, TUBB3, TUBB6, TUBG1, TUBGCP3, TXN, UBA1, UBR5, UGDH, UMPS, UNC45A, UQCRC2, USP9X, VDAC1, VDAC2, VIM, WRNIP1, XPO1, YME1L1, YTHDF2
